Gene lists read by software from the paper's tables and supplementary files (Rummagene). Names were converted to human gene symbols, whatever the organism studied; row order is not kept.

Genes (926): MKNK1 DHRS7 MMP2 VANGL1 GAS2L3 RPL35 XAF1 OXCT2 COBLL1 AP1M1 TTC28 CCDC28A FAHD2A TRIM59 GRIN1 CACNG1 CX3CR1 DCP2 SUSD3 MAD1L1 DHRS4L2 ANGPTL4 FPGT TAF1D DPH3 REXO2 NCK2 IGSF3 MT2A RPL5 STX5 RHBDL1 ZNF697 OTUB1 ANKMY2 DGKQ USP35 ERVMER34-1 ELL LPIN1 IL7R TIPARP LYPD8 ARHGAP20 PRKG1 GATA2 TOX CYB5D2 INTS10 JPH1 BLVRB LGMN FYTTD1 DHX58 IL13RA2 CDC42EP3 NAA35 ZRANB3 SESN1 PLSCR1 FBXO39 GLTP BCL7A ACBD5 LGR6 RBM11 PER1 TMEM243 USP20 FAM234B DHX33 KLRC3 ANKDD1A PELP1 CREB1 HSD11B1 ASGR1 ANKRD16 FERMT1 LMO2 FLI1 RASA3 NIPSNAP1 IKBKG USP16 RERGL CYYR1 MECOM FLYWCH1 NPHP4 CACNA2D3 FAM110A RPL4 LMBR1L CARTPT PAFAH1B3 KCNK2 NANS DCAF4 ZNF821 CXCL12 SPN SHMT1 MACROD1 SEMA3G RAB34 EXO5 LONRF3 HMGN2 ELOB ATAD3A ELK1 HECA ASAP3 MPZL2 TP53I13 RLIM GIMAP6 GRAMD1A G2E3 PIM1 ALOX15B JUN AMACR MAP2K3 PPP1R3B FKBP8 TNPO2 RASGRF2 F8A2 ZER1 PTK2B PRELID2 STX7 ATPSCKMT SLC8A3 TIMM8A CLUH S100A6 TM4SF18 NCOA5 RFLNB GINS2 ZNF124 SAMD9 RERE OSBPL3 FCRLB DDIAS ST6GAL2 RUMY1 LIPH ASPN ZNF550 CRY2 DAGLB EMCN GCAT HIP1 MSRB2 FBXO9 SORD RASD1 SYT15 ACO1 LRAT TBX18 PRKAB2 KLKB1 AKAP12 TMEM50A CASP10 CALML4 H2AJ SMARCD1 TRAF3IP3 ST14 SNCB DCDC2 DDB1 ACE MEF2C TMEM169 CACTIN TMEM179 C1QTNF7 DUSP9 HDDC2 DKK3 OXNAD1 AMFR SCIMP ZNF385C RAB15 ESAM JAGN1 KLRK1 SH2D5 ATP6V1H NLRP1 SAMD15 SDHAF1 CCND1 TNFSF10 CISH KYAT1 ZNF317 CHRDL1 SPTLC1 VASN LRRC37A3 DHRS4 TMEM200A KMT5B PRKAB1 HSD17B14 CILP2 USP6NL EEF2K GPNMB MAP2K2 KCNA5 ETV4 RABGGTB EBF1 STKLD1 PPM1J IDNK KCNK1 PNCK ZNF14 CETP ANGPTL2 CCDC125 CAPN5 TIPE2 OPA3 P2RY12 CES4A ZSCAN29 CCDC127 NPRL2 RNF41 ABCA8 KIAA0319L SDHA GPR137C PLXNA3 PRX MICA EID2B TMEM68 GALNT7 DAW1 ABCG2 DDAH2 SUCNR1 MT1M ACTG1 SDCBP2 SLFN12 RABIF RBM4B TNFSF9 SPRN COL6A6 LPAR5 UNC45A ADGRG6 CERKL PCDH12 LRRC17 KLHL36 CHCHD6 RPS8 GGPS1 GAN HGS HPGDS OTOS SELENOM AKT1S1 RCSD1 C1orf94 SLC41A3 HTR2B PAX8 PRR5L HEXA CEP57 GPR6 TRIP10 TFAP2E PAFAH2 DCBLD1 RAB3D CWF19L1 BLNK TMEM121B INTS11 CRYL1 FCHSD1 LDLRAD3 ZSCAN12 LRRC43 C14orf132 ALOXE3 TMEM59L CA2 SERPINB2 SLC2A4RG CEBPD BBC3 TRPC3 DEPDC7 RNF212 NOTUM DDX25 TMC5 CCL5 DZIP1 UGT8 NXF1 VNN2 A1BG SRGAP2 ZFP3 DCUN1D2 RCBTB2 SERPING1 MYCL CACNA1H DOCK10 HTR7 N4BP2 ZIC3 GBP4 TMEM229A ITGA2B RGS14 TAGLN3 APOL3 VPS37A DNAJC28 LRP11 OTOGL EIF3L TMEM167A GPR151 TEF CYSLTR1 UBTD1 MAGEE2 B3GNT8 RLF ITPKC MAP3K6 AZGP1 CD84 VPS33B NARS2 MAN1C1 MCFD2 LPAR6 SH2D6 BROX ASPG KCNJ16 PPL OPRL1 TOM1 STIMATE GPR85 H2BC3 PEX14 GALNT16 CDH18 GZMA ZMYND8 SLC25A6 ZCCHC18 SLC11A1 NKX6-1 PDK1 IVNS1ABP PYGB FBXL8 CCNF ATP6V1F GADD45G FOXC1 GSTO2 NCKIPSD DPEP2 NISCH GPR17 TDRD9 PHLDB3 EI24 SELPLG PRF1 EPN1 ACADS CHPF PEX16 HMGXB3 PEX1 TAGAP NMRAL1 MPP3 OCLN WNT6 ACVR1B CAMKV MAP3K1 MTG2 IRF2BPL XK TNXB ARHGAP39 GET4 GPBP1L1 CHST1 HAUS8 RABGEF1 MTMR11 RPP38 UTRN GAL3ST4 SAMD5 ASB6 ZNF215 RPS6KA2 VASH2 FASTKD5 CNTN6 GLRA1 SLC22A17 TLR6 NFE2L3 SLC27A3 MED21 SLC45A2 CSRNP3 TNFRSF12A ZNRF1 THAP1 TMSB10 PHYHD1 MT1X DNAJC21 HAPLN3 BAIAP3 SLC39A4 CNBP DDIT4 STN1 POLR1E MAGED4B RPL18 LNP1 TTC32 CRISPLD1 MAFG NCAPH2 ADGRG2 FAM194C CCL4 SLC25A26 UBL4A FCGR3B LRRN3 ALKBH2 PISD PDE5A USP11 ZDHHC18 REEP6 KIF21B TNFRSF10B ASAH2 KSR2 TMEM9 WBP2NL ANKRD44 HTR1D PCDH17 POLL COL8A2 MYH7 CCDC160 HMCN1 ZNF74 PKIA MOSPD2 ARAP3 SMG6 FAHD2B PIWIL2 PIK3R5 SH3BP1 SLC12A2 KIRREL3 HILPDA ZNF442 LRRC8C KIAA1549 SNRPB HTR5A BIN2 KCNIP4 APLF PGR KRABD4 ASMTL IGDCC4 CNST FOXS1 FAM111A LANCL3 ZNF831 LRP2BP COG5 TGFBR2 TUFT1 SLC2A4 BTG3 CMSS1 CPO IGSF6 MR1 PLCH1 GALK1 CYB561 DGKG ARF1 SRSF10 RPL8 PALM2AKAP2 RCL1 HHEX JKAMP ROBO3 MPEG1 THAP8 FKRP ZNF189 TMEFF2 CSRNP1 TFDP1 PGM5 ATP6V1G2 VIT PDS5A ALPL LIPG ANLN LIMK2 CSKMT GRIK2 LIN7B PLD3 ADM5 MZT2A LOX MRC2 ARL2 ZNF304 FOXRED1 CNTNAP2 DPH1 RHOBTB1 TCEA3 TRAP1 LPXN SLTM HMGB2 TFRC SRSF6 NKAIN1 KATNB1 NEK10 F8A1 NETO2 GOLGA6A RPSA IL17RC NIM1K DUSP26 H2BC15 CDK20 RWDD4 GTF2I MDK MRPL47 CCNO ABCB1 BTG1 GADD45B IBA57 CARD8 TIMP1 RUSF1 CLGN OLFML1 QPCT FKBP14 NSA2 HAUS7 PCDHGA2 ACVR1 RASL11A FBXO6 KPNA5 TMEM106A MPG TEAD3 LZTS3 PCDHGC4 SGSH DENND11 RPL15 ZNF397 CLDN1 AKT1 SLC26A11 UBXN11 SCAND3 METAP2 EARS2 TAB1 LRIG3 TPST1 BMERB1 KRABD1 TELO2 DNAH2 SACK1G SFN ZNF331 WIPF3 YPEL5 TRIQK CEP104 ZFR2 LMNB1 CCL3 ANKRD65 ATAD2 KLHL15 CCNB1IP1 SLC7A3 VEZF1 SLC30A5 LEF1 BLCAP PLA2G15 PORCN CALY PZP DGUOK SNAP47 RNF125 ARHGAP8 NUDT11 TNIP2 ZNF181 MGAT4A SYNE3 DCAKD FKBP5 MIEF2 TBCEL PEX19 ZNF492 SOCS3 POMGNT2 INO80B CDH3 CYP26B1 P2RY13 ATM CHTF18 YIPF4 EPS15 ARL4D GGT7 MKRN2 CDKN1A USP39 NTRK1 ZCCHC12 AMT F8A3 ENTPD6 UBA7 LRRC75A H2AC25 FAABTP MYCT1 TRIM7 KLRC4 CDH1 RPLP0 GIMAP8 A2M GTF2IRD1 GLB1L2 TNFRSF1A RESP18 NR1D1 IGSF8 MLF2 CSN1S1 METTL22 C20orf203 PKD1L1 WNT2B FOXO3 PPIL3 FRMPD3 CD244 GCK ZC3H11A SOX17 OGDHL MACROH2A1 ATOH7 EXOC3L4 LUC7L2 ITM2A PNMA2 BRF2 ARAP2 LRRC53 PPM1K TSHR DGAT2 RBP4 MARVELD2 ARRDC3 CASP12 GLRX ZNF687 SEMA3F CD34 DBN1 CELSR1 N4BP2L1 CCDC74A EEF1D NMD3 BEX2 RAC3 ATXN7L3B TCEA2 DACH2 SLC9A5 ZNF274 LETMD1 NKG7 STAT4 KCTD2 ATG4C SYMPK TRIB2 MARK4 RRM1 NELFB FMNL1 GTPBP8 ANXA7 TENM2 STXBP3 ZNF37A KREMEN2 CPED1 ZFYVE28 METTL26 ALS2CL WFS1 PLPPR1 LINGO2 ST3GAL6 AMH TSPYL1 XAB2 CROCC SMYD2 CATSPERZ KDF1 ZBTB11 KDM1A TPSB2 SIN3B KCNG2 HSF2 FHIP1A TICAM1 C15orf40 TULP2 WASHC5 TIMM17B BAG4 ARHGEF10 IGFBP4 PPAT DHX35 CMTR2 THAP10 NAXD ACKR1 URGCP LSR DYM TMOD1 RCN3 MCM6 AVPI1 ADPRHL1 CARD19 SERPINA3 OVGP1 ZNF546 EIF4G2 ING1 RIOK1 TMEM123 SGTA GTPBP1 DAPK1 LIN7A DAPK3 SIGIRR DNAJC15 FAM20C DPP7 HPCAL1 CHAF1B RAB20 SPRY4 EPHA8 CDYL PANK4 ACOT9 SFRP4 WDR91 CLEC14A GIMAP7 ALOX12B WDR25 GASK1A UPF1 RHCG LYL1 LGALS3 AJUBA OR8S1 JAK3 PRAF2 DTX4 VASH1 CIART RADIL GPR34 WNT9B PARM1 TMEM45B FBXO21 ERGIC3 GOLT1A TMEM273 ACTL10 TMEM167B AKR7A2 MRNIP AP1G2 CD33 GRB14 PGAM2 C19orf25 SLC35D1 PLD1 KMT5A ICAM5 TTC22 CYP46A1 PRMT9 TBL1XR1 SAMD8 TRIM27 CHI3L1 ZNF552 FNTA NUDT10 NR1I2 ZMPSTE24 CYB561D1 HR PLCG2 GAPT ADAMTS2 PPARG MT1A BAG6 FCSK RAE1 SDC4 RASSF5 TMEM130 DYNLT2 COQ7 ARID5A WNT3 TUBA3D FUT1 AGPAT2 BLVRA MED9 SERTAD4 RASSF3 SELENOP WDFY4 ADAP2 SYPL1 LRRN1
Column: 41593_2026_2287_MOESM5_ESM.xlsx-other_conditions-bipolar_disorder

Paper: PMC13246445
